Paper: PMC10778766
Source: Rummagene, which extracts columns of genes from supplementary tables. Genes are given as human symbols even where the study used another organism, and not in the table's order.

Column: ijms-25-00487.nxml--Aquaporin
Caption: **Table 3**  Regulators of aquaporin expression and their effects on experimental sepsis progressionAQP1AQP2AQP3AQP4AQP5AQP9
Genes (6): AQP1, AQP2, AQP3, AQP4, AQP5, AQP9
